Paper: PMC5391189
Gene lists read by software from the paper's tables and supplementary files (Rummagene). Names were converted to human gene symbols, whatever the organism studied; row order is not kept.

Column: 1132.nxml--Strain_name
Caption: indication of the silencing defect. The strains used in this study are listed in **Table 4**  Strains used in this studyUSP 21USP22USP23USP24USP25USP26USP27USP28USP29USP30USP31USP32USP33
Genes (12): USP27X, USP32, USP25, USP31, USP24, USP29, USP28, USP33, USP26, USP22, USP30, USP21
